Gene lists read by software from the paper's tables and supplementary files (Rummagene). Names were converted to human gene symbols, whatever the organism studied; row order is not kept.

Genes (327): ACSS1, ACTG2, ADAMTS1, ADGRB1, ADGRB3, ADGRV1, AHCY, AKAP12, AMIGO2, ANKRD1, ANKRD45, ANTXR2, ANXA10, ANXA3, AP1S2, APC2, AR, ARAP2, ARHGAP24, ARHGEF4, ARMCX2, ARMCX3, ARPP21, ARRDC3, ARRDC4, ARSJ, B3GALNT1, BASP1, BCAT1, BCL2, BDNF, BEND7, BEX1, BEX2, BMAL1, BMP2, BMP4, BMP7, BTG1, C1orf105, C1orf21, C2CD4C, C6orf118, CA3, CACNA1G, CADM2, CALD1, CAV1, CCDC88C, CCM2L, CCN1, CCN2, CCNG2, CCR1, CD248, CD302, CD53, CDH2, CDK14, CDK6, CFH, CFHR1, CGNL1, CGREF1, CHMP4C, CHN1, CHRNA3, CHST6, CKB, CLMP, COL18A1, COL19A1, COL3A1, COL6A2, COL9A1, COLGALT2, COTL1, CP, CXADR, CXCR4, DAB2, DACH2, DACT1, DCN, DIAPH2, DKK3, DNAJC12, DNM3, DPYSL2, DUSP6, EGLN3, ELAPOR2, ELF4, ENTREP1, EPB41L3, EPDR1, EPHB3, ERAP2, ESRRG, ETV7, F2R, FAM110D, FAM167A, FAM43B, FAR2, FGF18, FGG, FIGN, FLNC, FLRT3, FNDC5, FOXA1, FRMD6, GALNT14, GATA5, GATA6, GBP1, GBP4, GCG, GFPT2, GLDC, GLUL, GPC4, GPM6A, GPR84, GPX7, GRIA3, GUCY1B1, HAPLN1, HAPLN3, HFE, HHIP, HIPK2, HLA-A, HLA-B, HLA-C, HLA-F, HLA-G, HMGN5, HS6ST2, HTRA1, IDO1, IFI16, IFITM1, IGFBP2, IGFBP6, IGSF9, IL7, INA, IRF9, IRS1, ITGA1, KCNC1, KCNC3, KCNMB4, KCNS1, KERA, KHDC1, KITLG, KRT18, KRT8, LAMB1, LHX9, LIN28A, LOXL1, LOXL3, LRATD1, LRATD2, LUM, LYPD1, MAMDC2, MAP3K15, MARK1, MATK, MBD3L2, MCTP1, MDK, ME3, MEOX1, MEST, MFAP2, MGST2, MLLT11, MMD, MMP1, MMP10, MMP3, MPPED2, MRAP2, MSX1, MX1, MYEF2, MYL7, MYLK, MYO10, MYO5C, NAP1L3, NCAM2, NECTIN3, NEFL, NELL2, NETO2, NFE2, NFE2L3, NFIB, NFKBIZ, NID2, NPTX1, NPY1R, NR0B1, NR2F2, NRXN1, NUDT10, NXPH2, OAS3, OLFM1, OLFML3, OMG, OSR2, PALM, PCDH10, PCDH17, PCDH20, PCDH7, PCDH9, PDGFC, PDGFRA, PDGFRB, PDZRN3, PERP, PIK3CA, PIM1, PLA2G4A, PLAAT1, PLCB1, PLCE1, PLXDC2, PNMA2, PNMA3, PODXL, POSTN, PPP1R1A, PRICKLE1, PRKCB, PRKG1, PRSS12, PRTFDC1, PSMB9, PTGER4, PTPRE, PWWP3B, RAB11FIP4, RAB3C, RBMS1, RFTN1, RGS18, RGS2, RGS5, RHOBTB1, RNF128, RTKN2, RTN4, S100A11, SCG3, SCHIP1, SEMA3D, SFRP1, SHISA2, SLC16A7, SLC30A8, SLC40A1, SLC43A2, SLC9A9, SLITRK1, SLITRK5, SMYD3, SNX10, SORL1, SORT1, SOST, SOX2, SP100, SP140, SPATS2L, SPOCK2, SPP1, SSPN, ST3GAL1, SUCNR1, SUMF1, SUSD1, TAC3, TAOK3, TAP1, TBX1, TES, TFAP2A, THBS1, TIPARP, TLL1, TMEM47, TMTC1, TMX4, TNFAIP2, TNFRSF21, TNMD, TNNT2, TRIM34, TRIM43, TRIM48, TRIM49, TRIM51, TRIM6, TRIM7, TRPC4, TSC22D1, UBA7, UCHL1, UNC79, XAF1, XK, ZEB2, ZFHX4, ZNF217, ZNF426, ZNF804A, ZSCAN4
Column: oncotarget-05-544-s002.xlsx-Biological_process-Unnamed_2
Caption: suppressed, while GALNT3 knockdown was related with the induction of some signal transduction-related genes. **Supplemental Table 2**

Paper: PMC3964228
